Paper: PMC9822106 (part 133 of 178)
Source: Rummagene, which extracts columns of genes from supplementary tables. Genes are given as human symbols even where the study used another organism, and not in the table's order.

Column: pcbi.1010761.s009.xlsx-Epi_GEMs-V5938
Genes (39): WFDC2, LRRK2, MZB1, GPBAR1, FOLR3, HDAC9, CCR6, FIBIN, FHIT, ARRDC5, KLHL17, FGL2, FCGR3A, NLRX1, FCRLA, IFNG, TFPI, XCL2, PDE1B, IPCEF1, HAMP, S100A4, GPR183, ZNF683, FCRL3, TRAPPC5, ZNF701, LYZ, SAP25, SIRPG, CTSG, CD247, ZBP1, TRAT1, GDF10, LY9, RAB39B, ASB2, KCNG1

Column: pcbi.1010761.s009.xlsx-Epi_GEMs-V5939
Genes (40): MPP7, FTL, FAM167B, ESR2, PRAM1, CA11, CCDC7, JHY, CENPV, PRDM8, TBX21, B3GAT1, PABIR3, ZNF683, ZNF626, RBP7, TMEM71, ADARB1, SLC16A10, KLHL17, ALDH1A3, MBOAT1, CCR5, CPT1A, CEP85L, RUNX1T1, DOCK11, NCDN, ECM2, ZNF510, ZNF736, LAG3, TNFRSF13B, LILRA5, PCDH9, IRAG1, SYT11, ZNF467, ALDH5A1, FILIP1L

Column: pcbi.1010761.s009.xlsx-Epi_GEMs-V5940
Genes (36): KCNA3, SLA2, LIMS2, SEC31B, COL5A3, GNG8, KLHL17, LAMA4, ACE, ZNF430, ZNF525, TNF, PTGER2, PELI3, FLVCR2, PDGFB, SNAI3, MROH8, TNXB, BCAS1, CCR7, HBB, ZNF540, BICC1, HPGD, ANPEP, HSPB8, TIMP2, HVCN1, ZNF280B, NLRP3, INHBA, PROK2, TNFSF8, LIM2, KLK5

Column: pcbi.1010761.s009.xlsx-Epi_GEMs-V5941
Genes (38): VCAM1, CRABP1, ERMN, ACTG2, ADAMTS9, CYTL1, CLEC4C, GJB6, IFNG, APOBEC3A, KCNE1, KLHL17, VSIG4, PIEZO2, FAM13C, PDE6G, EPCIP, DOCK11, AMIGO2, RUBCNL, PLAC9, GAPT, LPL, DES, ICOS, LRRK2, KLRC1, LMNA, SERPINB3, RIPOR2, SLAMF6, CCL13, SOBP, AOAH, FRS3, CD300C, HOXD9, CCR1

Column: pcbi.1010761.s009.xlsx-Epi_GEMs-V5942
Genes (35): CCL4, LAIR1, ZNF687, SLC27A2, DTHD1, STMN1, SULT1C4, FAM162B, JAKMIP2, ITK, KLHL17, PTCRA, ZNF182, GAB3, CPVL, ENPP2, PSAP, ZNF775, RETN, CD8A, NTRK1, COL12A1, SPTSSB, MAN1A1, CCDC102B, DES, NHLRC4, LILRA6, CD200R1, TNIP3, TMPRSS11B, GPA33, COL17A1, FGF4, ATP11A

Column: pcbi.1010761.s009.xlsx-Epi_GEMs-V5943
Genes (37): MMRN1, TBKBP1, FBLN1, PCDH1, PYROXD2, ZNF573, FCRLB, SCIMP, CCL7, MBNL3, AQP9, GGT1, PTPRN2, CD52, PDGFRB, PDE6B, SLAMF6, MB, ITGA4, KLHL17, IPCEF1, SCT, APOA1, ZBTB16, PTGER2, MAL, TFPI2, COL5A3, TNNC1, ITPRIPL1, GTSF1, IL10RA, TMIGD2, SLC2A6, CXCL12, YJEFN3, RHOU

Column: pcbi.1010761.s009.xlsx-Epi_GEMs-V5944
Genes (39): SLC9B1, DTX3, ZAP70, ADM5, DEGS2, MAML3, KLRF1, TF, CLIC5, AOAH, NOXA1, DMGDH, AKAP5, CD59, TMEM204, GNGT2, CYYR1, CLEC4C, PLK1, DOK3, ACP6, ENPP2, TTC9, MAP1A, TMEM244, ESR2, TRAT1, SCGB1A1, VCAM1, PDGFRL, KLHL17, ENPEP, FBLN7, CP, ZCCHC24, CTSG, ZNF611, SLAMF6, SH2D1B

Column: pcbi.1010761.s009.xlsx-Epi_GEMs-V5945
Genes (33): PROCA1, LY86, MAPRE2, S1PR3, GIMAP7, PDGFRA, CRCT1, CD300E, FZD10, MMP12, PIP, CDHR3, MPP1, L3MBTL4, KLHL17, TXK, IL9R, ZBTB40, RECK, RETN, POSTN, CTLA4, FAM3D, RALGPS2, DCP1B, FDCSP, CXCL17, ANKRD55, ADGRL4, C16orf54, ZBTB39, CR1, SLC24A4

Column: pcbi.1010761.s009.xlsx-Epi_GEMs-V5946
Genes (38): LILRB1, ZNF169, TKTL1, TOX2, RDH5, LY6D, CELA1, FAM177B, CD34, GZMA, PTGDR, KCNQ1, MMP23B, MPZ, CCR5, DUOXA2, LPL, TRPV2, SLAMF9, FCRL1, KLHL17, SYTL2, SNAI3, IL36G, SLC18A2, MUCL1, PDGFRB, COMP, FCRLA, SIRPB1, SCML4, RNF125, PDE6B, QPCT, SLC49A3, FAM13C, GJB6, CPA3

Column: pcbi.1010761.s009.xlsx-Epi_GEMs-V5947
Genes (38): FCRL2, B3GAT1, STRADA, TSPAN7, FFAR2, ADGRL2, ERMN, SNED1, KLHL17, CALCRL, SLC14A1, NPIPB5, LMOD3, MPEG1, CCDC146, TNFSF14, CCR5, FXYD7, MICB, NR4A3, ST6GAL1, SLAIN1, NRL, SPP1, DNAAF1, IL36RN, GPR18, CEACAM4, C5AR2, OLR1, BRICD5, SSTR3, LGR6, KLRD1, CHI3L1, NKG7, FCRLA, OSBPL7

Column: pcbi.1010761.s009.xlsx-Epi_GEMs-V5948
Genes (32): GATA2, CXCR5, TMOD2, INSL3, CFP, KLHL17, ADGRG3, SERPING1, LASP1NB, ADAMTS4, HSD11B1, TRAT1, NAP1L5, TNFSF8, CCL23, LAMP5, UBASH3A, ZNF778, CDA, SLC24A4, LIM2, PPBP, FAM177B, PID1, IL17A, DOCK2, LAIR1, LMOD3, FAM25A, PITPNM2, SH2D1B, MYBL2

Column: pcbi.1010761.s009.xlsx-Epi_GEMs-V5949
Genes (40): KRT80, ICA1L, KLHL17, CNR2, HAS1, LOXL2, NCOR2, STAC3, TBC1D19, NIBAN3, LRRC26, LY6G5C, MPHOSPH9, NECTIN2, LRRC7, IL2RB, ARRDC5, TFEC, SLCO2B1, CCL23, USP6, FXYD7, MMRN1, NFAM1, F13A1, TDRD9, TTC16, IL2RA, MS4A2, SPN, TNFSF4, DLC1, ZNF256, NTS, ACP3, NCCRP1, PIGR, TMPRSS6, GPR27, MITF

Column: pcbi.1010761.s009.xlsx-Epi_GEMs-V5950
Genes (35): ARMH1, IFITM10, MEFV, TTLL3, FMO5, LRRN3, CTSL, TLR7, CLEC4G, JAKMIP1, FABP4, PIP5K1B, PTPN22, BCAS1, KLRB1, DMGDH, BACH2, COL1A1, KLHL17, CPNE5, TGFBR3L, CCDC3, LTA, CCRL2, CCDC88A, TLR8, HTRA1, AKAP5, RARRES2, CCL20, SERPINA1, RGS18, STK36, CD180, EPHB6

Column: pcbi.1010761.s009.xlsx-Epi_GEMs-V5951
Genes (34): C11orf21, KLHL17, MS4A2, APOE, GHRL, KCTD7, HTRA3, SETBP1, COL8A1, GOLGA8Q, P2RY8, POSTN, KCNK5, UTS2, ZNF573, LGALS2, CD79B, MMRN1, CMTM2, CD27, CD5, DOCK10, PRKCB, CD300A, FOLR3, SST, CD209, PRCD, ITK, TLR7, OLFML2B, KRT86, P2RX5, ZNF517

Column: pcbi.1010761.s009.xlsx-Epi_GEMs-V5952
Genes (41): CCL18, GPA33, CLDN10, KCNK12, LEPR, KCNA3, TMPRSS2, KBTBD8, CXCR5, SLC27A2, CLDN7, SLC16A4, DIRAS3, KLHL17, NMUR1, BPIFB1, ATP6V1B2, C19orf38, NBPF10, MESP1, CLEC10A, TOX, GIMAP5, RAB37, CAMK4, CX3CR1, SLC6A14, PPP2R2B, KCNE4, ADGRG5, NRGN, BCO2, PKHD1L1, SYTL2, AOC1, TMEM156, CD247, GIPR, TPSB2, SLA, TBXAS1

Column: pcbi.1010761.s009.xlsx-Epi_GEMs-V5953
Genes (39): SSTR3, RBP1, GNG7, UBASH3A, ZMAT1, COL5A3, IL2, NEXN, NPIPB15, PIK3AP1, CIMIP2B, ERMN, LCE3D, ZNF577, TF, RUNX1, KIF21B, CCN2, OLR1, ZFPM1, ZNF813, CRACR2A, CD3G, WFDC2, NR2F1, SLAMF6, KLHL17, MMP17, PTGDR, ZNF583, PARP15, ADAMTS2, RASSF2, DNAAF1, GIMAP5, ZNF14, LIM2, ZNF611, SPRR3

Column: pcbi.1010761.s009.xlsx-Epi_GEMs-V5954
Genes (34): MPV17L, MACIR, CCDC88A, TRERF1, PAEP, ZIK1, ZNF439, CEBPB, ZFAT, RAB39B, ACTG2, GPR141, ZNF248, ABCD2, TREM1, GPBAR1, MXRA8, KCNQ1, H2AC25, KLHL17, TKTL1, PIK3CG, KLRC4, ALOX5AP, GAB2, TF, CXCR3, SLC14A1, TBKBP1, RGS1, PRSS57, APOC1, PIP, CCL23

Column: pcbi.1010761.s009.xlsx-Epi_GEMs-V5955
Genes (38): NUDT17, SLAMF6, CD24, EMILIN1, GBP5, IL2, GRAMD1B, ARRDC5, OSCAR, CEMIP, TNIK, CD74, ACRBP, RUBCNL, ZNF682, MMP3, CCL3L3, PECAM1, CLEC12A, ZNF563, TIGIT, HPGD, SNAI3, KLHL17, SLC16A4, PGGHG, PRSS57, SCN9A, SH2D1A, RGS13, CXCR5, NKG7, CST6, NID1, GCSAM, MXRA8, SNED1, TSPOAP1

Column: pcbi.1010761.s009.xlsx-Epi_GEMs-V5956
Genes (31): ZNF141, MXRA8, CCL22, TIGD7, CTLA4, SIRPG, A2ML1, UTS2, GATD3, ZNF385D, ASRGL1, GKAP1, APOBR, CNR2, RGL4, KLRD1, SNX20, CLIC5, CCL4L2, SCN9A, CCL20, HOXD9, KLHL17, PARP15, LAMA4, NLRP2, ERP27, GIMAP6, TLR4, KLK6, FCGR1A

Column: pcbi.1010761.s009.xlsx-Epi_GEMs-V5957
Genes (34): CD300E, ADAMTS2, ACKR1, LMNA, MMRN2, ZNF43, IL13RA2, CACNA2D3, SCN9A, ZNF117, GPRC5A, CST6, ENTPD1, SERPINE1, FAM110D, PPP2R2B, CPA5, TMPRSS11E, RNASE6, SLA, ZNF736, SLC14A1, NLRC4, KLHL17, MXRA8, TMEM170B, ZSCAN18, SPIB, GZMH, COL1A1, SAP25, ADPRH, MAGEE1, GPR183

Column: pcbi.1010761.s009.xlsx-Epi_GEMs-V5958
Genes (39): KLHL17, SYT11, ZG16B, DMGDH, LGALS2, FDXACB1, PPP1R16B, CLDN14, MXRA8, PDGFD, GJA1, SSTR3, LILRA6, CD33, PLXDC1, RBP5, ACTC1, FCSK, NR4A3, COL10A1, FN1, SLN, PREX1, IL36RN, P2RX7, ELN, CXCR2, SFRP4, DKK1, KIAA0825, C12orf42, PLAGL1, ZNF182, TMEM176A, GBP5, ZNF566, CNTNAP3B, ACE, IPCEF1

Column: pcbi.1010761.s009.xlsx-Epi_GEMs-V5959
Genes (36): KIR2DL4, SRPX, MS4A1, CES1, C1QB, DHRS9, ENTPD1, TXN, CLEC5A, SBSN, CD163, BCAS1, MXRA8, TMEM156, KLHL17, RIPOR2, LRRC25, ZNF320, FAM3D, C5orf63, CDH23, OLR1, SFMBT2, ACCS, CTHRC1, A2M, CCL20, TAL1, SIRPG, CIMIP2B, LTF, EMP1, KLRC2, NOCT, MXRA5, FICD

Column: pcbi.1010761.s009.xlsx-Epi_GEMs-V5960
Genes (32): CSTB, S100Z, APLNR, PDK4, MXRA8, SPN, PRSS57, GPR171, EME2, TMEM88, C12orf60, NHLRC4, CYSLTR2, TMIGD2, PLPPR2, ZNF257, KLHL17, C3AR1, TUBA1A, CTSB, PDCD1, VPREB3, INAFM2, FAM169A, P2RX7, EMILIN1, ABCB4, ZNF385D, CD248, PTHLH, LILRB1, TSPAN7

Column: pcbi.1010761.s009.xlsx-Epi_GEMs-V5961
Genes (39): TNNC1, MYEF2, COLGALT2, RHBDD1, LRRC25, GNGT2, ZNF25, OPRM1, SPRR3, KLRC4, PLPPR2, SMIM22, CCDC136, LTA, BICC1, MUC16, EDN2, NCR1, ZNF569, PIK3AP1, LFNG, CLEC16A, IGF1, GPR55, PPBP, DOCK2, NBPF10, MXRA8, CFP, LY86, SULT1A3, CRCT1, GDPD1, KLHL17, COL15A1, SPP1, MZB1, CLIC5, SPRR2A

Column: pcbi.1010761.s009.xlsx-Epi_GEMs-V5962
Genes (38): RPA4, RGS4, TFR2, AGER, ZNF577, CR1, F13A1, CPNE5, F5, KLRC1, CACNA2D3, ENO3, CARNS1, CEACAM6, PAQR6, ACRBP, P2RY10, S1PR1, APOBEC3H, SLC8A1, KYNU, FAM25A, CRCT1, CYBB, COMP, CPLX1, MXRA8, F2RL3, HFE, SULT2B1, C5AR2, WNT2, KRT23, GZMM, THY1, FAM177B, CDA, KLHL17

Column: pcbi.1010761.s009.xlsx-Epi_GEMs-V5963
Genes (39): RAD51B, ACRBP, OLR1, ATP8A1, PALM, PDCD1, NUP210, CD33, ICOS, S100A9, CSTB, MXRA8, ZNF736, CCR4, AP4E1, ELF3, SLAMF9, COL11A1, ADAMTS4, ZNF683, GCSAM, SEZ6, FOXO4, WDR7, WBP1, CPNE5, P2RX7, RAMP3, CYYR1, FGFR1, ATP8B4, DGCR6, MGST1, ENTPD1, KLHL17, DUOXA2, SHD, MS4A6A, SCN1B

Column: pcbi.1010761.s009.xlsx-Epi_GEMs-V5964
Genes (36): SRGN, SBK1, SPTSSB, XCL1, CCL23, CCN5, CDH6, KLHL17, CD226, FAR2, LYG2, DUSP23, GDPD1, BGN, TPSB2, TBC1D31, THBD, PIK3CG, ZNF563, IL18RAP, HRH2, FTH1, LILRA1, SIGLEC7, SLA2, GPRASP1, GPR162, MXRA8, CD8A, TLR8, CD40LG, SLC16A6, SCN3B, RHEX, PLPPR2, C1QC

Column: pcbi.1010761.s009.xlsx-Epi_GEMs-V5965
Genes (36): CYB5R5, PDGFB, SNTB1, CPA3, BACH2, NOXA1, CYBB, KCNE1, GSPT2, RGL4, DPEP2, CALCRL, KLHL17, EOMES, MXRA8, UBAP1L, ENPP5, UPK1B, APOA1, BPIFB1, CLDN3, FGFBP2, VIM, IL10RA, NCKAP5L, SGSM1, CLEC4C, CD1E, EGFL6, MS4A6A, ZNF280B, TSC22D1, NNMT, HSPA1L, LTB, ADGRL4

Column: pcbi.1010761.s009.xlsx-Epi_GEMs-V5966
Genes (37): ZKSCAN3, MAP1A, ADPRH, SULT1B1, KLHL17, SLC23A2, GZMM, TPSB2, COL14A1, SRGN, GTSF1, DNAAF1, KLRC4, C5AR2, DLEU7, CD74, A2M, NLRC3, DIRAS3, NCF4, SERPINB4, CD19, CR2, ARAP3, C1QC, TAL1, PDZD4, SHROOM4, PATL2, MYO7A, NXPH4, TNNT3, CLEC4G, ZNF773, MXRA8, GRAP, CYSLTR1

Column: pcbi.1010761.s009.xlsx-Epi_GEMs-V5967
Genes (38): IL1B, GGA3, ABI3, LRRC7, SLC2A3, ZBP1, IGFL2, CASS4, MMP2, MRC1, NBPF20, TMEM273, COLEC12, APOBEC3A, KLHL17, DIRAS3, FMOD, MXRA8, ITGB2, CST6, CTLA4, KCNE4, H4C16, PYHIN1, EPHA4, CPA3, EMCN, TYMP, GNAO1, CDH11, IGSF6, SPRR2F, SLAMF1, SULT1B1, RECK, TLR5, PTGER2, GIMAP5

Column: pcbi.1010761.s009.xlsx-Epi_GEMs-V5968
Genes (40): APBA2, CLEC14A, ABCC10, C3AR1, FPR2, KRT6C, FCRLA, CFP, EDNRB, COLGALT2, TNFSF4, FAM184B, CES1, KLHL17, ZNF708, IGSF6, P2RY13, IKZF3, TNFSF13B, NTRK1, FFAR2, FCRL6, GPBAR1, SAMD3, MXRA8, PARD6A, DCN, CAMK4, SFRP1, MORN3, PEAR1, ZNF439, ZBTB16, JAKMIP2, CALD1, RPA4, NCF4, NCAM1, MAGEE1, PAEP

Column: pcbi.1010761.s009.xlsx-Epi_GEMs-V5969
Genes (38): CDK5R1, SIGLEC10, KLK5, ZNF461, APOE, STAP1, MCAM, PTGIR, KLHL17, CYP27A1, SPRR2E, ZBTB32, THEMIS, RELN, NCF2, KIF5C, ZNF582, ADAMTS9, PCED1B, OLIG1, TLR4, MXRA8, TOX2, ADGRG3, LILRA6, DES, STEAP4, PTCRA, ZNF234, ERP27, ETV1, ARMC2, ZFYVE28, CD8B, ZBP1, ZNF585B, PPBP, TCL1A

Column: pcbi.1010761.s009.xlsx-Epi_GEMs-V5970
Genes (35): CXorf65, SMPD3, GOLGA7B, ST3GAL6, DNHD1, PLIN2, GATA2, JCHAIN, ZNF429, CPNE5, CCDC152, CXCR3, BEX5, CD33, PTGDR, NLRC3, CD52, DSC3, KLHL17, EREG, SEC31B, CD1D, FCER2, MXRA8, DOCK2, ZNF683, WIPF3, FCRL6, TPSAB1, CD27, GPR65, SCPEP1, TDRD9, ADH7, CPA5

Column: pcbi.1010761.s009.xlsx-Epi_GEMs-V5971
Genes (33): TMEM244, TCN2, KCNJ8, INSL3, DLC1, NEFL, CD27, ZBTB16, MXRA8, TIE1, CD33, ALDOC, IGF2, KLHL17, ENTPD1, HUS1B, DUOXA2, LIPT2, ZNF844, MATK, ZNF568, ULK2, ZNF410, ADGRL4, GREM1, TMPRSS11E, ZNF879, FXYD6, IL2, PLAC9, TFPI2, CD3G, AGR3

Column: pcbi.1010761.s009.xlsx-Epi_GEMs-V5972
Genes (32): TCF4, SLC40A1, NAPEPLD, IGFL2, GIMAP5, CARNS1, NAALADL1, NCR1, ZNF382, DRC2, CXorf65, ALOX5, CPA3, KLHL17, SHD, FCGR3A, SLFN12L, ZNF549, TCL1A, INSL3, AZGP1, KRT4, GIMAP6, BCKDHA, SHROOM4, CD5, NLRC3, MXRA8, TNFSF15, HACD4, TIMP3, FBLN7

Column: pcbi.1010761.s009.xlsx-Epi_GEMs-V5973
Genes (32): PRSS57, AFF3, MXRA8, PTPN22, BCL2L14, CCL21, ITK, TIMD4, FBP1, DIPK2B, APOBEC3H, MVB12B, FAM177B, HP, FRZB, APP, CLIC5, SPRR2F, ZNF675, KLRK1, HRH2, WDFY4, S100A9, CLEC4D, ZNF671, OSM, ATP8B2, RAMP3, CAVIN2, MFAP4, SNED1, KLHL17

Column: pcbi.1010761.s009.xlsx-Epi_GEMs-V5974
Genes (38): IL12RB1, TCN2, MAGEH1, APCDD1, APOD, TRIM52, TMC5, VILL, IL2, KLK5, PDE9A, COLEC12, CCR2, KLHL17, GHRL, CD4, MB, CLEC4A, GZMH, COL5A3, JHY, ACE, CD2, GRAP2, ESAM, SNX22, MXRA8, FCER2, HP, IL10, MMP13, LRRC75A, ITGA1, OSCAR, PDE6B, ADARB1, SST, TNFSF14

Column: pcbi.1010761.s009.xlsx-Epi_GEMs-V5975
Genes (29): IGSF22, FHL1, ATP2A3, COL11A1, CLDN15, PLCL2, KLRC1, MS4A2, LMOD3, PCDH17, TMT1A, THEMIS, SPARC, CLEC14A, LGALS9B, GAB3, ARHGAP19, UBASH3A, SELENOP, FAIM2, KLHL17, P2RX7, GRAP2, APBA2, MXRA8, AMZ1, FASLG, PDCD1, RAB37

Column: pcbi.1010761.s009.xlsx-Epi_GEMs-V5976
Genes (35): ODAD3, TGM2, MXRA8, KCNE3, PPP1R16B, MUC4, EOMES, FRZB, SLC4A8, KIR3DL2, MS4A4A, SMIM22, CACNA1A, TAL1, DERL3, PTGDR, PTHLH, GAPDH, KLHL17, TMEM143, PRSS23, TMCC3, CXorf65, LYZ, ACACB, SETD6, P2RX1, MRPS24, TIMD4, LGALS1, CEACAM6, LILRA5, CISH, SIT1, RCSD1

Column: pcbi.1010761.s009.xlsx-Epi_GEMs-V5977
Genes (35): L3MBTL4, STAP1, POU2F2, LAX1, CD93, CD40LG, ADA2, GSPT2, STAG3, COMP, SPNS3, HSPB8, FSD1, SMIM22, CCR6, P2RY10, ZNF430, CATSPERG, TBXAS1, COL5A3, RNASEK, LY6G5C, KLHL17, MGLL, CR1, TLR8, MS4A2, HIP1, PDCD1, SIRPB1, ZNF585B, MXRA8, XCL2, LRRC26, KRT4

Column: pcbi.1010761.s009.xlsx-Epi_GEMs-V5978
Genes (35): ADGRF1, TBX21, RHOJ, GPR171, CD80, PDGFB, XCL2, HK3, RAMP1, OSCAR, ADGRE1, MXRA8, ZAP70, OLFML3, SAMD3, PDGFRL, AIF1, KLHL17, EEF1G, ZNF439, VPREB3, ZNF736, ZSCAN9, UTS2, ASB2, TSPAN2, CD22, NLRC4, KRT75, SLA2, CD74, RRM2, CLDND2, CTSB, APBB1

Column: pcbi.1010761.s009.xlsx-Epi_GEMs-V5979
Genes (35): KLHL17, CD28, KIR2DL4, HOXB4, TLR4, TTC21A, B3GNT7, CD33, MYL11, NAALADL1, MATK, LST1, ABI3, KIR3DL2, PDGFRL, LRP3, COL6A2, ADAMTS2, ZKSCAN3, TTC9, MXRA8, DPF3, ZFP82, VNN1, DIRAS3, PRF1, MME, COLGALT2, TBKBP1, FXYD7, CXCL13, LRRK2, INPP4B, CTSG, ZNF814

Column: pcbi.1010761.s009.xlsx-Epi_GEMs-V5980
Genes (34): ATP8B2, GGT1, ESR2, ACTL8, ZNF665, PCOLCE2, CD86, ANKS1B, ZNF256, CD40LG, MXRA8, MAP3K14, VCAM1, TESC, F8A3, KLHL17, CD3G, SLC1A7, GPR34, SLAMF6, COLGALT2, KLRC1, CXCR6, TKTL1, NTRK1, PLA2G2A, CXCL17, SIGLEC14, APBA2, DDIT4, ADGRF1, PNMA5, SYNPO2, MPZ

Column: pcbi.1010761.s009.xlsx-Epi_GEMs-V5981
Genes (35): SIGLEC7, MXRA8, BCO2, SPINK5, MMP19, ZC3H12D, FDCSP, KLHL17, JAKMIP2, ATP1A3, IRAG1, NEFL, SLC27A2, MZB1, SLITRK4, TWIST2, CCL4L2, BPIFB1, AQP9, FCAR, SLC25A30, TNFSF14, ASRGL1, PAX5, MAP1A, GPA33, PLCE1, SOX18, KDR, CD1C, FOXO4, HCK, ZNF738, ABTB3, SPNS2

Column: pcbi.1010761.s009.xlsx-Epi_GEMs-V5982
Genes (38): SIRPG, EREG, KLHL17, AP1S2, LILRA4, COL10A1, GPR35, ZNF626, CLDND2, FPR2, MXRA8, PCDH17, ZNF134, ZNF568, TAGAP, C3AR1, TESC, CKM, IFNG, CSF1R, VIPR2, WIPF3, TBC1D19, MRC1, DAPK1, SCML4, TMEM273, KLRC4, CLDN4, ABCB1, RASSF4, F5, MYLK, PDE3B, ST6GAL1, OPRL1, MMRN2, GTF2H2C

Column: pcbi.1010761.s009.xlsx-Epi_GEMs-V5983
Genes (36): XCL2, CD8A, NCF2, MXRA8, F8A3, KLHL17, THEMIS, HASPIN, PTX3, TRAT1, SCN1B, CD244, TTC16, CEACAM21, LY86, GPA33, CD5, CRCT1, TSPAN7, SLAMF6, GZMK, LILRB2, ADH7, CLDN4, SARDH, PRAM1, DAPK1, OSCAR, BPIFB1, C1QTNF3, FCRL6, MFAP5, LAT2, KLRC2, GPR35, PGLYRP2

Column: pcbi.1010761.s009.xlsx-Epi_GEMs-V5984
Genes (38): TIGIT, TOGARAM2, CST1, NLRC3, KLHL17, H2AZ1, TNFSF14, GATD3, HNMT, PPP1R3F, SLC40A1, TMOD2, DLG4, THBS4, MYL11, CD79A, PIK3CD, CHRNE, F13A1, CD3G, RIN3, COL5A1, MYO15B, ENHO, MXRA8, FAM25A, SORT1, FCGR2B, IL9R, DRC2, DGCR8, ZNF117, PALM, LY9, NUSAP1, SLC9A9, FCRL1, CCR6

Column: pcbi.1010761.s009.xlsx-Epi_GEMs-V5985
Genes (30): MXRA8, DIO2, GTF2H2C, FN1, MMP25, CCRL2, PRF1, PDCD1, LPL, FAM3D, PADI4, ZNF280B, ADAMTS2, CD28, PRKCB, TMEM156, MFAP5, PDE6B, ZNF257, CYYR1, AQP9, F13A1, PIP5K1B, SELENOP, RCAN2, PGLYRP2, KLHL17, MME, FAM169A, SPEF2

Column: pcbi.1010761.s009.xlsx-Epi_GEMs-V5986
Genes (40): IL18RAP, PREX1, TGFBR3, WBP2NL, GOLGA8Q, SHROOM4, SIDT1, RUBCNL, MXRA5, MATN3, CDH13, GAS7, CCR2, KLHL17, COL10A1, GCSAM, TMEM164, ZFP82, ZNF461, DAPK1, ZNF385D, SCT, CTSD, LIM2, TSPOAP1, COL13A1, SPTSSB, CTSS, PADI4, PADI2, CD300E, CPM, FAM177B, TXK, PARP15, PIGR, IL7R, COL1A2, CAPG, MXRA8

Column: pcbi.1010761.s009.xlsx-Epi_GEMs-V5987
Genes (35): HCK, GSTA1, PLB1, SCIMP, KIR3DL2, COMP, ABCB1, TDRD9, HPGD, CLIC5, LILRA4, FAM162B, GTSF1, NNMT, BLK, HBA1, ZNF677, PDPR, SYT15, PARP15, MS4A1, KLHL17, MNDA, ZNF671, MXRA8, CLEC5A, ENPP2, CLEC14A, FCAR, BPIFB1, KLRG1, HOXB2, JAZF1, LASP1NB, SIK3

Column: pcbi.1010761.s009.xlsx-Epi_GEMs-V5988
Genes (35): SLC7A7, CCL22, PDE7B, CD27, GASK1B, ZNF439, CLEC14A, IRF4, FPR3, APBA2, ACACB, WNT2, HS3ST3B1, TLR8, MCOLN2, ANPEP, KLHL17, C2CD4B, CR2, TSPAN32, SPINK2, GLT1D1, MS4A1, TGFBR3L, FGD2, ZNF320, SH2D1A, MXRA8, FMOD, COL8A1, MLC1, RECK, COL6A2, SP140, CPLX1

Column: pcbi.1010761.s009.xlsx-Epi_GEMs-V5989
Genes (33): FBP1, CXCL16, CDH5, PABPC1L, DLEU7, SERPINB7, LAIR1, VSTM1, MAN2A2, CACNA1A, GIMAP7, SULT1A1, DTHD1, ATP8A1, FCRL1, CD247, MAP3K12, S100A12, CTSW, KLHL17, QPCT, IL17A, ACRBP, CNN3, MXRA8, MYOM2, CXorf65, FXYD2, SLA2, LCE3D, LIM2, ZAP70, TNNT3

Column: pcbi.1010761.s009.xlsx-Epi_GEMs-V5990
Genes (37): NPIPB5, TMIGD2, MARCKS, CD300LB, CD33, DNAAF1, MUCL1, ANPEP, NOXA1, ZNF563, GFI1, MARCKSL1, PACSIN1, SOBP, CD160, MXRA8, TNFSF15, SLX1A, DLEU7, ABCB1, LRRC25, MATK, LILRA5, MYBL1, CDH23, KLHL17, CYSLTR1, ANTXR2, P2RY10, TBX21, ZNF831, SIGLEC7, ADGRL4, PEAR1, FCN1, ALPL, SRGN

Column: pcbi.1010761.s009.xlsx-Epi_GEMs-V5991
Genes (37): MAL, FFAR2, CRACR2A, RBM45, CLDN10, ZBP1, LRRC15, AMY2B, FMNL3, ZNF549, PTGIR, RGS18, IL21R, KLHL17, PDE9A, TCAP, MXRA8, KLRD1, ZCCHC24, HIGD1B, HSPB1, SLFN13, KLRC2, SELL, NFAM1, OLFML3, SLAMF9, LIN7A, SPRR2G, CTC1, FCER1A, GPBAR1, TOGARAM2, NLRP12, HSD11B1, ALDH3B1, TNXB

Column: pcbi.1010761.s009.xlsx-Epi_GEMs-V5992
Genes (37): SPRR2B, STAB1, PTGDR, CKM, ZNF439, SOD3, MXRA8, S1PR3, DEFB4A, CHST13, ZNF831, SUSD1, ZNF253, PXDN, SMIM22, IL2RA, RPA4, PCOLCE2, KLHL17, EBLN2, AQP9, CEP126, C3AR1, RCSD1, LAX1, CCL11, PIK3R5, ZNF675, WDFY4, CDA, FOLR3, FXYD7, FAIM2, TNFSF8, KAT2B, CD3G, ZNF287

Column: pcbi.1010761.s009.xlsx-Epi_GEMs-V5993
Genes (37): IPCEF1, SFRP1, NUPR1, LMO2, PCDH17, E2F5, ALOX5, ATP1A3, ACE, ACRBP, ARK2C, KCNA3, GIMAP6, ZCCHC18, CES1, PTGER2, ZNF862, GLIPR2, VIPR2, CXCR5, ZNF793, FST, IFITM10, PF4, SCIMP, PTPRB, STATH, IL3RA, MXRA8, HEPHL1, KLHL17, PROK2, TIMP3, GALNT10, GLT1D1, ACVRL1, LYPD2

Column: pcbi.1010761.s009.xlsx-Epi_GEMs-V5994
Genes (33): SNTB1, TCF4, MS4A1, RNASE1, MXRA8, MPV17L, SCN1B, CMTM2, PYHIN1, ALOX5AP, FXYD7, RMDN2, SLFN12L, PADI4, ITPRIPL1, ZCCHC18, HASPIN, KLK6, SFRP1, BTLA, LYPD2, SPIB, ANGPT2, FLVCR2, MS4A6A, TGM1, KLHL17, TOX, SMPD3, RNASE6, COL15A1, ADGRG3, BLNK

Column: pcbi.1010761.s009.xlsx-Epi_GEMs-V5995
Genes (37): DYNLT2, CD300LF, FCER1A, SPRR2F, ZNF844, ZDHHC2, CATSPER1, ASGR2, NPIPB5, GOLGA7B, SERPINB4, MXRA8, PRRX1, SULT2B1, NPIPB4, FGR, ACAA2, KRT23, ACSL6, KLHL17, HCK, CD22, IL2RB, CAPN3, HRH2, PARP15, ENTPD1, P2RY10, TMEM100, NID1, TFEC, CCRL2, TOGARAM2, CLEC12A, POLD4, CCL20, TMPRSS11D

Column: pcbi.1010761.s009.xlsx-Epi_GEMs-V5996
Genes (33): TESPA1, TUBB2B, GDPD5, ZNF287, SH2D1B, IL33R, ZNF256, NUP210, MXRA8, ZNF880, DAPK1, EVI5L, AK5, UTS2, CARF, ISLR, NPIPB15, MNDA, CST3, VCAN, PRKCB, RCSD1, MYC, PCBP3, S1PR1, CFP, PPP1R16B, COX7A1, ADAMTS10, OLIG1, SRGAP3, KLHL17, ST8SIA4

Column: pcbi.1010761.s009.xlsx-Epi_GEMs-V5997
Genes (35): FTL, CST1, KLHL17, AFF3, LY9, SMCO4, MAPRE2, CXorf65, NFE2, LGR6, KLRC4, BCL2L14, LRP3, HAVCR2, ATP2A3, CD40LG, ZNF808, ABI3BP, IPCEF1, MXRA8, IL10RA, CCDC152, TVP23C, SIRPB1, SLC16A7, RIC3, CACNB1, IFI30, BASP1, CYP27A1, PRAM1, TKTL1, SLC51A, CST7, PIP

Column: pcbi.1010761.s009.xlsx-Epi_GEMs-V5998
Genes (37): FCRL1, CRACR2A, PLAC9, MEFV, CXCL10, GATA2, CD247, ARHGAP25, SLC25A42, KRT13, MYO15B, BMF, TNFAIP2, GATD3, PRDM8, KLHL17, SPI1, PRKAR2B, CCL4L2, TNFAIP6, TNFRSF10D, PTCRA, KCNE4, TMEM156, MXRA8, CLEC4E, TBX21, CD177, ZNF540, GZMK, NICN1, NPIPB5, DEGS2, PDGFB, SLAMF6, AMIGO2, LILRB1

Column: pcbi.1010761.s009.xlsx-Epi_GEMs-V5999
Genes (35): MXRA8, PDE3B, BLM, GRAP2, SIRPB1, KLK11, KLHL17, MCEMP1, TFF3, FAM25A, LILRB4, LAIR2, AMZ1, CSF3R, TMEM200A, PDE6G, C3AR1, KLRK1, COL11A1, CACNA1A, APOBR, CCR2, ZNF385D, ZNF605, TF, DYNLT2, ITM2A, S100A4, TM6SF1, MNMIP1, SLC35E2B, PPIAL4G, CALD1, ENPP5, GALC

Column: pcbi.1010761.s009.xlsx-Epi_GEMs-V6000
Genes (39): MXRA8, OSCAR, KLHL26, SGPP1, GIMAP7, PPP2R2B, SPN, HTRA3, TYROBP, SLC8A1, CYBB, FCRL3, CLEC4E, EME2, RCAN1, P2RY10, CCR5, ENG, PTGDR, FCGR1A, LRRC7, GSTP1, ANKS1B, RSKR, SH2D1A, MMP13, ODAPH, PDK4, PEAR1, PPM1M, KLHL17, IRAG1, ASPN, ENPP2, FCRL1, KLRG1, CCL13, BRSK1, SLC45A3

Column: pcbi.1010761.s009.xlsx-Epi_GEMs-V6001
Genes (34): TMEM204, VSIG4, FNDC1, ABI3, DOCK2, ADAP2, CCL3L3, CYP4V2, ZNF280B, CD4, ZNF549, SFMBT2, MXRA8, CCRL2, PPP2R2B, WDFY4, IFFO1, C16orf54, ICA1L, KLHL17, CTLA4, PLOD2, CXorf65, CYSLTR1, ESM1, ZNF275, MPEG1, ASGR2, GZMM, CLEC5A, ZNF230, SLAMF9, MYBL1, MMP17

Column: pcbi.1010761.s009.xlsx-Epi_GEMs-V6002
Genes (35): NTNG2, LILRB1, TTC16, EFNA5, KLRB1, SOX17, RLN1, KLK6, ABI3, SLC9B1, TMIGD2, GPR162, TSPAN32, SARDH, MXRA8, PARP15, PPP1R16B, KCNE4, CPA5, CCR1, JAML, NCR3, PCDH9, TAMALIN, SLPI, SAMD3, NBPF10, ESAM, KLHL17, RASGRP4, SLC16A7, CYP4F22, RAB33A, IL2, SLC1A7

Column: pcbi.1010761.s009.xlsx-Epi_GEMs-V6003
Genes (31): CD36, CCR1, MFAP4, JAML, CD180, CLEC5A, SOBP, C3AR1, MAGEE1, HOXD9, GPBAR1, KLHL17, CYRIA, TMEM88, PLXNC1, ODAPH, SLA, COLEC12, ARMC2, ZNF385D, SPI1, SOX17, ACE, ZNF839, PCDH9, MXRA8, CD52, OSM, MPEG1, SMKR1, LAG3

Column: pcbi.1010761.s009.xlsx-Epi_GEMs-V6004
Genes (36): KCNG1, HK3, FIBIN, IL2RB, TNFSF14, CLIC5, MXRA8, DTHD1, PDCD1, PRKCB, PIF1, STC1, KLHL17, SIRPB1, MEFV, FIG4, LST1, MPV17L, ST6GAL1, CCDC170, SIRPB2, SRGN, PDE2A, LY9, IGSF6, DFFB, IQCN, FCRL3, C11orf21, BICC1, TMPRSS11E, NEK5, KRT23, PECAM1, CH25H, SYTL2

Column: pcbi.1010761.s009.xlsx-Epi_GEMs-V6005
Genes (39): LRRN3, PADI2, SLC40A1, NOD2, RLN1, RGL4, ATP1A3, ATP8A1, SCN9A, SYNGAP1, PCBP3, SMIM22, KLHL17, DLC1, GPR183, ATG9B, HEPHL1, PPP1R14A, ARAP3, MORN3, MXRA8, TM6SF1, PRICKLE4, SULT1C4, CCL7, MMP14, DNAH1, SIT1, ZNF304, MILR1, GZMM, CEP126, MMRN1, DLEU7, CD1E, CD5, TRIM46, KCNG1, CNTNAP3B

Column: pcbi.1010761.s009.xlsx-Epi_GEMs-V6006
Genes (36): KLHL17, IL33, SLC27A2, CD7, COL5A3, CCDC30, ZG16B, IGFLR1, WBP1, ASGR2, TMPRSS6, KCNJ8, HPGDS, MPHOSPH9, ITGB2, LRP3, MS4A2, CASS4, GPAT3, B3GAT1, ZNF347, VSIG1, CEACAM5, MARCKSL1, EME2, KRT86, MXRA8, EMCN, CCDC170, JAML, ZNF816, RAB31, TPSB2, ATG14, MCOLN2, IL2RA

Column: pcbi.1010761.s009.xlsx-Epi_GEMs-V6007
Genes (38): PARP15, GNG8, SHD, PLAC8, GNGT2, L3MBTL3, MSMB, TSPAN32, DKK3, AGR3, CSF3R, CD59, MEOX1, BTLA, ATP1A3, HAVCR2, CST7, COL5A2, LTF, ELMO1, HDAC9, ITGB2, FMO4, C11orf21, MXRA8, KLHL17, LRRC25, FASLG, SBSN, GPR55, FPR3, COL3A1, OPRM1, HOXB4, CEBPB, SERPING1, ZC2HC1C, CCR1

Column: pcbi.1010761.s009.xlsx-Epi_GEMs-V6008
Genes (34): IL21R, HDC, ZNF385D, MYO1F, CD244, FGFBP3, PDE3B, LILRA6, GIMAP6, RGS13, ZNF549, IFI6, NCR1, CLEC4E, RGS16, PTCH2, CDH11, PDGFD, TLR10, ENO3, CNNM3, AFF3, CD1E, SLAMF1, DLC1, PACSIN1, MXRA8, NUP210, HSD11B1, KLHL17, MS4A4A, PDE1B, NLRP2, RCSD1

Column: pcbi.1010761.s009.xlsx-Epi_GEMs-V6009
Genes (30): CD24, GNG8, LST1, TFR2, GAB3, TRPV2, IL12RB2, PRKACB, STEAP4, LRRN3, TRAT1, MYEF2, ICOS, MXRA8, TMIGD2, PKIG, KLHL17, LILRB1, CX3CR1, PLIN2, CLDN10, FSTL1, GPR18, CCL3, ESR2, KLRC2, MS4A4A, CDA, PARD6A, PRKAR2B

Column: pcbi.1010761.s009.xlsx-Epi_GEMs-V6010
Genes (32): GLT1D1, IL18R1, MYO7A, KLHL17, JAKMIP1, TMPRSS11B, SCGB3A1, VPREB3, SIRPB1, MXRA8, CLEC12A, IFNG, TMEM100, PCBP3, CD248, CCL4, GPD1L, ZKSCAN3, CD74, SOWAHD, MRGPRF, KCNE4, VIPR2, ASAH1, IGFBP7, FAM78A, UTS2, JAG2, LAPTM4A, HOXD8, MNDA, ADGRG5

Column: pcbi.1010761.s009.xlsx-Epi_GEMs-V6011
Genes (32): BCO2, NTS, BEX5, KRT4, CD163, MXRA8, STAC3, BFSP2, ASRGL1, ATP8A1, ST6GAL1, CATSPER1, GJB6, LILRA2, SCEL, RND1, COL6A1, ELN, CD300LB, GPR55, ZNF546, COX4I2, SLAMF6, FNDC1, PARP15, SDR42E2, SBSN, KLHL17, NIBAN3, CFB, KCNE4, CD86

Column: pcbi.1010761.s009.xlsx-Epi_GEMs-V6012
Genes (37): RGL4, P2RY8, XCL1, TKTL1, SYT11, IL18RAP, PRG4, APOBEC3A, MXRA8, ADGRF1, MSMP, SLC22A15, TFR2, ZNF441, KLHL17, ARSB, NLRC3, PF4, SLCO4A1, FAM3D, TOX2, GNG8, LCAT, MMP17, ZFP30, ANTXR2, P2RX7, MAL, SERPINB9, TIGIT, ICOS, ADAMTS4, CSF2RB, NAALADL1, GRAP2, CD8A, MASP1

Column: pcbi.1010761.s009.xlsx-Epi_GEMs-V6013
Genes (36): CLNK, KLHL17, TIGIT, KCNA3, P2RY13, TNFRSF13C, LAX1, FES, HLX, FSD1, FABP3, MXRA8, CCR5, GZMK, LRRC25, SLC27A2, TIPE2, FPR3, XCL2, AK9, SLC40A1, AMY2B, MPV17L, ABTB3, SFRP4, MS4A2, CD79B, ZNF671, COXFA4L3, ZBTB16, KMO, NCR1, RGS1, FXYD7, LIMS2, KLRF1

Column: pcbi.1010761.s009.xlsx-Epi_GEMs-V6014
Genes (30): ST6GAL1, RLN2, MPP1, NAP1L2, S100A4, MS4A7, KCNE4, FAM162B, FCGR2A, OPRL1, ZNF671, GABBR1, ZNF14, GDF10, IFFO1, HOXB2, MXRA8, CTLA4, SDS, KLHL17, LY86, TSPAN2, DAPK1, ENPP5, BCAM, LRRN3, CXCR2, ESAM, BCKDHA, GFI1

Column: pcbi.1010761.s009.xlsx-Epi_GEMs-V6015
Genes (40): RNF130, UPK1B, OSBPL7, CD27, TASL, GOLGA8Q, SULT1B1, KLHL17, CABP4, DOCK2, MXRA8, G0S2, NLRP12, TIPE2, CNTNAP3B, FXYD2, PYROXD2, PDGFB, RETN, TMEM140, STAB1, GSTA1, OLIG1, RDH5, RAMP1, IL17RB, CCL7, FADS3, MYLK, RGS1, RUNX1T1, VIM, CPA3, HAMP, PLB1, OMD, NR4A3, ZNF831, CPA5, TNFSF12

Column: pcbi.1010761.s009.xlsx-Epi_GEMs-V6016
Genes (41): APOBEC3D, SSTR3, ADAMTS2, RPS3A, SYNE3, UBAP1L, LAIR2, P2RX5, DHRS9, MRPL38, CR2, MXRA8, UCHL1, TMEM156, ZBP1, TNFRSF11B, TMEM45A, SYT11, NRGN, LMO2, CAVIN2, ZNF682, ADM5, MAL, RLN1, S100A11, ADA2, LILRA5, STARD9, L1TD1, TMPRSS11B, CD40LG, KLHL17, RELN, SGSH, SLC9B1, RIPOR2, CD5, SFRP2, FOLR2, NCF2

Column: pcbi.1010761.s009.xlsx-Epi_GEMs-V6017
Genes (36): KLHL17, TIMD4, ITK, PCBP3, KLRK1, SPRR2B, BCO2, SLC39A8, SNTB1, ZNF493, MSC, JAKMIP2, PLA2G7, FABP3, CMKLR1, CD1D, LY9, C2CD5, SCML4, LILRA5, MXRA8, MRGPRF, S100A8, ZSCAN18, CD5, MB, PCSK1N, RADX, RAMP3, CDA, ZNF441, FAM13C, CCDC30, ABTB3, CCR4, FCGR3A

Column: pcbi.1010761.s009.xlsx-Epi_GEMs-V6018
Genes (31): PRKCQ, CD80, ITK, IFNG, MXRA8, MCEMP1, SSTR3, CCL22, PLAUR, CD52, ZFYVE26, ZNF726, SERPINB7, FAP, CD6, PDZD4, SCEL, SLAMF6, LAMA4, CLEC4C, PCDH9, MRPL38, ANPEP, DLL4, SOBP, PLAC9, KLHL17, GFI1, LILRA1, FAM184B, OPRM1

Column: pcbi.1010761.s009.xlsx-Epi_GEMs-V6019
Genes (35): KIR2DL3, PDE3B, NDOR1, SCT, MYH11, SLA2, COL10A1, APOA1, ZNF493, DEFB4A, ACKR1, TMEM244, P2RY10, KLHL17, DGAT2, MXRA8, ZBTB49, ABCA2, BASP1, AP1S2, GPR171, SRGN, VIM, GAS7, ARHGAP19, PIP5K1B, OPRM1, KCNE1, FCRL2, PADI4, ACVRL1, ZNF582, SLC1A7, ANKRD35, ODAPH

Column: pcbi.1010761.s009.xlsx-Epi_GEMs-V6020
Genes (41): KLHL17, TMEM45A, AZGP1, CLDN3, JAKMIP1, MPP1, SLC25A35, NEIL1, TNFRSF13B, MXRA8, IL2RB, ZNF100, SNAI3, SLC16A6, SARDH, SORT1, LRRC26, CPVL, VSTM1, SERPING1, P2RY13, MCF2L2, SLC2A3, PLAG1, FCER1A, LGALS2, ST8SIA4, SAMSN1, TSPAN32, SAMD3, CTLA4, CA2, PDP2, CABP4, SF3A2, ZNF831, CD59, BEND7, GPR18, ACTG2, TIMD4

Column: pcbi.1010761.s009.xlsx-Epi_GEMs-V6021
Genes (39): ZNF284, BCL2A1, SIT1, MXRA8, UTS2, WIPF3, SHD, ZMYM3, COL3A1, DENND1C, KLHL17, GPR65, FGFBP3, HSPB8, CD5, ZNF417, MAGEE1, ZNF726, CD1D, SELE, SRPX, NLRP2, PAXIP1, ASPHD2, SEC31B, SLC16A10, LILRB2, POMC, POU5F2, MCTP1, P2RY10, SCEL, PYROXD2, KLK5, ADCY7, NOD2, PPP1R16B, IGSF6, AK5

Column: pcbi.1010761.s009.xlsx-Epi_GEMs-V6022
Genes (38): CD1C, FRAT1, OLFML2B, CCR4, C1QA, CD33, KLHL17, PLAUR, MXRA8, SIDT1, JAML, CD101, SCGB3A1, XCL2, PPP2R2B, CD160, MB, SGPP1, SPI1, SELL, EBF1, TNNC2, FAM78A, PECAM1, F8A3, GGT5, DHRS9, ST3GAL2, TDRD9, PRELP, CD200R1, FCN1, CYSLTR1, CLCA4, ERP27, ELF3, DIPK2B, ADGRL4

Column: pcbi.1010761.s009.xlsx-Epi_GEMs-V6023
Genes (42): IL17RB, THBS4, IL2RA, FLT4, CD40LG, ARID3B, RFLNB, ADAMDEC1, CD22, KLHL17, COL5A3, COLGALT2, MS4A1, MXRA8, ACKR1, CXCR6, MEFV, VIM, SLC16A11, H2AC8, WFDC2, PTGER2, MPP1, CALML5, TNFRSF1B, DERL3, ZBTB49, TCN2, LIM2, CATSPER1, GRAP2, GGT1, ODAD3, CES1, TNFRSF13B, SLC43A1, SLC40A1, CCL7, PTGDR, SULT1C4, SCIMP, AMZ1

Column: pcbi.1010761.s009.xlsx-Epi_GEMs-V6024
Genes (34): ISLR, KRT4, ELMO1, LASP1NB, KLHL17, DYNLT2, CCL7, LDB2, ZNF587B, MXRA8, KRT13, RETN, POMC, BRSK1, EDNRB, FAM25A, RGS4, CIITA, PLXNC1, STEAP4, PTGS1, P2RY10, TNNC1, IL36G, GZMM, CD59, SPMIP8, EOMES, OLFML3, CXCR3, TNFRSF13B, CPA3, MS4A2, SULT1C4

Column: pcbi.1010761.s009.xlsx-Epi_GEMs-V6025
Genes (42): CHST13, RPL23A, HTRA3, CD33, TTC16, TMEM170B, KIR3DL2, NPIPA1, CYP4V2, ZNF568, LILRA1, FCER1G, YPEL4, BEX5, ACACB, PLXNC1, GABRP, GHRL, PDE9A, EBF1, CD40LG, LDB2, MXRA8, ZNF256, CCL7, FCN1, KLHL17, LST1, UTF1, ZNF91, COL14A1, ZNF275, CCL11, MSR1, TOX2, USP51, NFATC2, SLC16A6, OPRM1, CSF3R, IRAG1, P2RY10

Column: pcbi.1010761.s009.xlsx-Epi_GEMs-V6026
Genes (39): IRAG2, ARMH1, S100Z, KRT23, FAM3D, SEZ6, SLC1A7, GNG8, KLHL17, ADAMTS10, IL26, PPBP, KCNK5, FCRL6, CCL13, CKM, KIR3DL1, UTS2, MCOLN2, ACTN1, KLRF1, KLK8, CCR1, TMOD2, TTC16, CCDC136, HEPHL1, RASGRP4, SLC2A14, TMEM156, GOLGA8Q, PTX3, CHST13, SLFN12L, MXRA8, CRCT1, CCDC170, SYT5, VAMP1

Column: pcbi.1010761.s009.xlsx-Epi_GEMs-V6027
Genes (37): LGALS2, ZNF169, MXRA8, CCL7, CD28, OTOA, SHISAL2A, TFPI, SHROOM4, CLDN7, KLHL17, SYT5, MS4A7, ZFPM1, RCSD1, MLC1, PMCH, COLEC12, CD300LF, CFP, TMSB15B, LEF1, RNASE1, CCDC141, ATG9B, SOBP, FBLN7, FCRL3, ACTA1, FCGR2B, DRC2, SAMSN1, GIPR, GIMAP8, CCDC30, CD27, LY9
